Paper: PMC6873783
Source: Rummagene, which extracts columns of genes from supplementary tables. Genes are given as human symbols even where the study used another organism, and not in the table's order.

Column: fcvm-06-00167.nxml--Gene_symbol
Caption: 10−5. However, there were five transcripts that were highly significantly different (p < 10−18) (**Table 2**)  RNA-Seq resultsGSTM1DNAJC19GATD3ASTAG2PWP2
Genes (5): GSTM1, GATD3, STAG2, PWP2, DNAJC19
